Paper: PMC10691689
Gene lists read by software from the paper's tables and supplementary files (Rummagene). Names were converted to human gene symbols, whatever the organism studied; row order is not kept.

Column: pone.0295320.s003.docx-0-Gene
Caption: UCSC databases, and the corresponding DNA sequences were obtained to design gene primer sequences (**S1 Table**)  Primer sequences for qMSP and single nucleotide polymorphism analysis of APOE.(DOCX)  Click here for additional data file
Genes (7): WASL ADCY2 RAP1B MAP2K1 CXCL5 HCK AKT1
